Paper: PMC8231338
Gene lists read by software from the paper's tables and supplementary files (Rummagene). Names were converted to human gene symbols, whatever the organism studied; row order is not kept.

Column: peerj-09-11549-s001.docx-3-Gene_Symbol
Caption: 37; medium-dose: 59; high-dose: 35. The study design and patient disposition is shown in **File S1**  Supplemental Figure and TablesDetailed information on the study design and methods  Click here for additional data file
Genes (25): ALB, APOE, ARSL, CALU, CYP2C18, CYP2C19, CYP2C8, CYP2C9, CYP3A4, CYP4F2, EPHX1, F10, F2, F5, F7, GAS6, GGCX, MGP, ORM1, ORM2, PROC, PROZ, UBIAD1, VKORC1, VKORC1L1

Column: peerj-09-11549-s001.docx-3-Gene_Symbol_1
Genes (26): ABCB1, ARSD, ARSF, AXL, CBR1, CES1, CYP1A1, CYP1A2, CYP3A5, CYP3A7, F11, F13A1, F9, NQO1, NR1I2, PCED1B, PROS1, PRRG2, PRRG3, SLC31A2, STX1B, TMEM134, TMEM242, TMEM256, TMEM35B, TMT1B
